Paper: PMC9522828
Gene lists read by software from the paper's tables and supplementary files (Rummagene). Names were converted to human gene symbols, whatever the organism studied; row order is not kept.

Column: 41467_2022_32995_MOESM9_ESM.xlsx-S7-Supplementary_table_S7_GeneRIF_for_the_top_50_cancer_hypermethylation_markers_for_each_cancer_type
Caption: Supplementary Data 7
Genes (91): PEAR1, GLRB, KDM2B, PENK, HOXD10, ZIC1, OTX2, H3C8, AGAP3, C8orf34, TRIL, LONRF2, SFRP1, MSC, KCNA3, SIM1, GALNT17, RSRC1, C2CD4D, ESRRG, TBX20, ACP1, NRN1, MDGA2, NPR3, APBB2, TBXT, CLDN11, DPYS, TBX4, H2BC14, OSR2, LIN28B, SLC32A1, TSPYL5, PRRX1, LRRC4, HOXA9, CHL1, VWC2, HLX, CDO1, DOK1, IRF4, HMX1, THBD, HOXC5, GRIK3, H2AC14, SHE, TRPC4, BEND4, TDRD10, FAM135B, GRWD1, ALX3, RIMS2, ASCL4, CBLN4, NKX6-2, ZSCAN30, PRDM14, CDKL2, ABCB1, SHOX2, SOX17, PIF1, IQSEC1, ECEL1, CNMD, ZIC4, LOXL3, PRKAR1B, FAM110B, OTX1, IRX4, CLIP4, TBX15, IRX1, CALN1, KLF2, GLT1D1, C1QL2, SH3YL1, CFAP90, SOX11, VSTM2B, H2BC10, DAB2IP, NEFL, NEFH

Column: 41467_2022_32995_MOESM10_ESM.xlsx-S8-Supplementary_table_S8_GeneRIF_for_the_top_50_cancer_hypomethylation_markers_for_each_cancer_type
Caption: Supplementary Data 8
Genes (47): CLDN4, ZNF212, DAP3, HELB, NME1-NME2, PIP5K1A, SUN1, CDC25B, ME1, ANAPC16, ZC3H4, ASCC1, ODF2L, YY1AP1, DCAF8, FSCN2, MIOS, NME1, MYO15B, TACO1, ALG3, MSTO1, KCTD2, GRSF1, PCNA, POLR2D, IBTK, KHDC4, F11R, XPO5, TUBA1C, YEATS4, USP8, AXDND1, TEFM, EEF1AKMT4, DNAAF11, NEU4, GTF2B, NELFCD, CTSB, MTMR11, PLAT, POLH, ZFPM2, SLURP2, CDS2
